Paper: PMC10123531 (part 6 of 9)
Gene lists read by software from the paper's tables and supplementary files (Rummagene). Names were converted to human gene symbols, whatever the organism studied; row order is not kept.

Column: NIHMS1874945-supplement-Table_S6.xlsx-BCATpeaks_SOX2KD-Gene_Name
Caption: 0.001 and ns = not significant based on two-tailed Student’s t test. See also **Table S6**
Genes (2229): TMEM132D, TMEM233, LINGO2, ZNF496, SEC23IP, RFXANK, NR1I2, IFFO2, HOXB13, SLC41A3, RAB11FIP1, ZBTB38, RPE65, TM4SF19, GBE1, CA11, GFPT2, HSPBAP1, MBNL1, PCGF5, NUDT2, ZAP70, DGKK, LHFPL2, ZDHHC2, PTH2R, CCDC93, LALBA, OLFM4, LAPTM4A, CCDC57, DLC1, ZNF808, EXOC7, DSG1, ADAMTSL2, CPXM1, SRCIN1, PLAAT5, AAGAB, ZFP30, EFCAB7, GTSF1, SMYD3, CD69, KHDRBS2, CDH18, PLXNA2, GREB1L, ZC3H12C, SLC2A1, LPP, PRR20C, ANKH, ARL15, PCDHGC4, PA2G4, GLI2, RBBP6, ZC3H8, COL6A3, LDLRAD3, FBXL4, PLS1, TCF3, FAM9B, CMC1, PROK1, CLMN, FAM204A, LRRC4C, ACTR3, PPID, BMP7, NFE2, TES, TPCN2, MSR1, RERE, SECTM1, PCSK1, EPHB1, VKORC1L1, RHCG, SLC6A15, SP6, PRAG1, DERL1, CD226, RUNX1, HOXB6, TXNL4B, BAIAP2L1, TREH, ADCY8, RPH3A, NKD1, PAM, ZNF280D, KIF7, ALDH3A2, DUSP26, SOX5, ZNF564, ZBTB45, STK24, ANKRD50, ZNF254, PDE1B, HILPDA, DLK1, CSK, RBM26, SLC1A1, AP3M1, RYK, RPL39, LRRC4, DOCK5, SLC14A1, KRTDAP, LAPTM4B, TXN2, INSC, PAX5, CST9, ZNF160, SULF2, STX18, CLPSL2, SEZ6, HAS3, TFG, GALNT15, FADD, BCOR, RASAL2, ZNF774, RADX, IFT56, RAD9A, COL13A1, VOPP1, ATRNL1, JAZF1, ZFHX3, ARHGEF12, CFAP20DC, FHIT, MRAP2, MTAP, TINAG, CPA6, RNF24, TTLL2, RPTOR, FKBP1A, FAM20B, GNA12, LIPC, CCND1, NAV1, CABLES1, MGST1, TTC29, LARGE2, MFAP3, SP5, AICDA, LYPD6B, SUSD1, CUEDC2, MESP1, SPATA4, GJA5, UBAC2, MBL2, XIAP, CCL20, TRAF3IP2, TGFBR3, FAM167A, WNT16, FGFRL1, RIMS1, DPH6, LASP1, GRIK1, SDHAF3, PPP1R3B, GRIK2, CDH12, NAA30, NRXN1, DSCAML1, SREBF1, LIMS1, WARS2, ZNF568, BRI3, CCN2, ZNF292, SPMIP2, CNTN5, CCDC182, ATE1, PBX4, LDB2, WWOX, CELF4, GPR137B, ETS1, TM4SF4, SPRY1, RBAK, SLC2A3, ERI3, TBC1D32, LRRTM1, EPB41L2, ADGRV1, SPEN, VRK2, ALS2CL, NLGN1, COMMD7, PERP, ACSL4, HABP2, NOTUM, SERPINB4, CHODL, SHISA5, WLS, DHCR24, UTY, BLCAP, LRRC38, NXPH2, CCNG1, USP7, PRIMA1, AAAS, STEAP1B, CTNNA2, HOPX, SPATA16, REG3A, SEC24C, KIF5C, SCOC, WNT5B, COL1A2, MCFD2, ABHD12B, ADAMTS15, LMO1, STAU2, TENM3, CDH19, GREB1, RSU1, REXO2, CD180, SLC22A23, H3-5, ZFHX2, INA, ATP6V1C1, NFKB2, UNC93B1, PACSIN2, CARM1, ANKRD34B, AXIN2, PXDC1, RUNX1T1, FAM47A, DIO2, UGT2B4, ST6GALNAC5, VSTM2L, IGF1, ASTN2, FAT4, LYZL1, PJA2, CRACR2A, CDKN2AIP, CECR2, EXT1, HECW1, EMSY, GATA4, TLE6, MEX3B, MED15, NBEA, FZD2, COL21A1, STRA6, CD9, MCC, DMTN, LAMB1, GRIN2A, MX1, METTL24, MGST2, TRPM3, PKM, ZPLD1, FOXJ3, PYHIN1, ANP32A, PPP1R15B, TLX1, SLC30A3, RCOR3, KIF3B, CD200, SLC6A5, SKA1, KCNH7, NELL2, CLDN18, SLC39A8, OLFM3, RHOB, WIPF3, ZNF436, PARD3, ATP1A4, NWD2, NPAS1, PDZRN3, TEAD4, EVX1, HHAT, IVNS1ABP, HOXA1, SNRPN, DCAF8L1, FRMPD4, SLITRK6, CACNA2D3, GPRC5D, CDH20, IMMP2L, ROBO3, TLL2, MINAR1, SPIN1, FSBP, DHRS4L2, DTL, EIF2AK1, AGPAT3, LSM6, PTER, SLC35F1, NOX4, CTNND1, GSTP1, CNTNAP4, DLD, RNF175, FAM53B, PCDHAC2, ASPH, CLDN10, NTM, HEMK2, ZC3H12B, GSE1, B3GALT5, GARIN6, TSPAN5, BAHCC1, LANCL1, LGR6, SAMD3, SLCO4C1, MYO18B, PPP1R17, NGFR, LMAN1, PRDM1, MTMR2, MYOF, GLI3, HIVEP1, CCZ1B, EFCAB8, ZNF343, BMP2, ANO6, VWDE, SORBS1, KDM4C, FAM133B, MAGEC2, PCDH11Y, DAXX, MOB4, FUT9, TXNRD1, FBXO40, ETV6, C10orf90, ZNF25, PHLDA1, SLC39A3, ANK2, PRKX, SEC24B, PSD3, CEMIP2, C17orf113, GRK3, COL27A1, SLC14A2, FOXE1, RAP2A, TTL, SYNDIG1L, UBN2, SLC30A10, MAGEB10, IPCEF1, MIOS, ST3GAL6, SLC52A3, SLIT3, PROCR, SPIRE2, SLTM, CPPED1, PTCH2, CDH11, TLL1, BNIP3, PKIA, ITGA6, PIWIL4, VDAC1, CCNG2, RNASE6, DPP10, MRPL40, BICD1, ZBTB8B, SEMA4C, SERPINB9, RNLS, SACK1B, CCDC179, SYNCRIP, ACTR3C, SYPL1, SCG2, KCNS2, TCHP, FGF13, MPP1, TGFBR2, SMIM30, ILDR1, EBF4, DTNA, TPBG, KLF7, KATNIP, OAS3, CDIN1, PTPRG, FRZB, NRROS, TFAP2A, CDK5RAP2, SRRM3, RFX5, ZNF18, PCDH9, NECTIN1, ARHGEF16, KCNIP4, PRSS56, ADGRL2, MIDEAS, KCNV1, KIF2B, GAB2, MC1R, MSX2, SPINK2, MYO5B, SIPA1L2, TIFAB, PPP1R2C, EYA1, TRIM71, KCNH5, SFRP2, MDM2, PINK1, MAGEB17, PTPRZ1, MCEE, ANLN, CHEK2, IFITM3, KLHL24, ZNF460, ZSCAN1, FGF6, RASEF, ARAP1, GABBR2, NUP210, STRIT1, TANGO6, UGT8, TRPM1, TMEM41A, LMOD2, VGLL3, DNAH6, PARVG, REG3G, SHISA2, SLC2A14, VAMP8, HHIPL2, FGD4, TMEM37, TNIK, NR2F2, DYRK1A, RHOBTB3, LARGE1, PSMB1, CDYL, MC4R, HINT1, TCF4, MYC, GNAI1, ELF2, SDR16C5, DNTT, PFKP, FBXL17, MAP3K4, RIN2, ELFN1, CRTAM, VPS51, SULT1C4, KIAA0040, CCDC63, PMP2, ANO5, KCNAB1, CHST11, ALPI, RGS18, SERINC5, PLEKHG3, MEF2A, ABCA12, NTMT2, FGF16, PRELID2, C20orf204, SELENOH, CRIPTO, TGIF2-RAB5IF, BRF1, SLC35G1, DAOA, MEPE, KIFAP3, NAV3, NODAL, CCDC88C, SH3BP4, TEAD1, ACTR2, ADGRL1, ENO4, SMIM3, TMEM67, SEZ6L, PAPOLG, GIP, SP4, DLG2, AFF1, PLAC1, LIN28A, SEC14L1, CLRN1, TRH, ATP8B4, PIK3R3, LZTS1, SERPINE2, CDC50B, FGF18, ASPSCR1, NOVA1, SLC6A7, PTPRT, TMTC1, PABPC4L, F2RL1, WSCD1, USP25, CHD9, MN1, LRCH3, IL1RAPL1, ATPSCKMT, HDAC2, IMPA1, ZNF852, CHAC2, DTWD1, SLC20A2, ACAA2, TMIGD1, CNGA3, NPVF, BRINP1, OPALIN, MACC1, USH2A, PPIF, EPHA2, CPAP, SLC19A2, TMEM154, NFASC, AKR1D1, PHC1, SLC39A10, DOK5, SH3RF1, ARHGEF37, SPTBN1, TFAP2C, CLDN17, PDGFA, FGF8, FMN1, ZNF608, STX17, USP9X, TLK2, NPY, CCDC141, TNFRSF9, KRR1, HPDL, ZNF385A, SMAD7, NRP2, FSTL1, SMKR1, NAV2, DSEL, RAB11FIP2, CARHSP1, GALNT17, EFEMP1, PREP, FH, CTNS, NSMAF, PSEN1, CEP152, ETV4, WNT8A, ARSI, COX7A1, SRP19, GPR39, TMEM33, OTOS, ALPK2, ARHGEF38, RBM46, DEFB132, MYCT1, SCIMP, ZNF831, MLLT3, RFC3, AGFG2, GIMAP5, MAP3K21, MSX1, FOXO6, EPG5, CXXC4, INTS3, SLC7A8, RFK, CHST2, RASGEF1A, BCAS1, PAX7, SPOCK1, PRDM9, SLCO2A1, BHLHA9, NOS1AP, BCL9, FGFR2, FBRS, SASH1, VAT1L, WBP1L, G2E3, PAQR5, AK4, FAM222A, FBN2, ABCC8, SHC2, PLEKHG6, PRRC2B, STUM, NDN, TRABD2A, GBA3, RGS10, MTF2, MARK3, TNFRSF21, BMPER, ENO1, CNN2, AGPAT4, ZDHHC6, SAMD5, ASPNAT, PLEKHB2, PTPRD, SYNPO, CADPS, BEND4, MVB12A, FARSB, NTMT1, VGLL4, CNKSR2, FHIP1A, STXBP2, MAP3K7, FTHL17, FAM107A, GBX2, RIN3, CYB5A, CDC14B, DUSP4, KLHL26, AGRP, FAM124B, LRRC70, FIGN, CSMD1, SLC25A48, CASZ1, VPS37B, ZNF578, GFOD1, ACTBL2, BPIFB2, FGGY, GPRIN3, TUBB2A, NEUROD4, MYO1B, LHFPL6, SLIT2, ABCC1, SACM1L, RSPO2, DCC, GRM4, EYA4, MBNL2, TENM1, DICER1, NEDD1, CAAP1, OLA1, CAPZA2, TLK1, FOXP2, ADARB1, NLGN4Y, ABHD11, POFUT3, PDCL3, RASGEF1B, COLEC10, TEX13C, KLHL4, PIP4K2A, HRH2, CD99L2, GPAT3, HBG2, ZNF532, RASGRF2, EPHA3, SPG7, MATCAP2, KREMEN2, AXDND1, FDX1, CPHXL, FYN, TGIF1, SPSB4, EGFLAM, ZDHHC14, HYDIN, GPR6, SESN3, GSTO1, DDIT4, TMTC2, ARSA, CT47B1, DSP, EIF4EBP1, DISP1, STMN2, RTL3, NOS2, MACROH2A1, LRRC3B, SAMD13, LAIR1, SYT1, CUX1, NHLH2, IGFBPL1, SLC9A9, FAM47E, SEC22A, DTNBP1, SLC41A2, NOG, PCDH8, DMRTA1, PLEKHA2, SLC25A52, FSCN1, CDK18, CHD1L, DDX53, DBX1, CYP46A1, EBF1, LHX8, ARHGAP10, MAP1B, IER5L, TGFA, AKAP8, FGF3, TCEA3, SOX17, CDH1, TADA2A, KANK4, FOXP1, IMPG2, IGF2BP3, FKBP3, STK31, CAVIN4, C7, OR10D3, KIAA1217, EIF2B4, CHN2, LINGO1, SERPINI2, RHOV, GRHL3, TNFSF18, IQCK, ASAP2, FUT8, TBX22, RGS9, QTMAN, CLINT1, DNAH14, TMPRSS11E, H1-7, ADAMTS6, BACH1, OR13H1, INO80D, GSG1L, POLR2M, CMC2, BTAF1, GFRA4, SLCO3A1, VASH2, ITGB1, ZNF638, SST, ERN1, RFX8, GSDMC, NEDD9, TUT7, DPEP1, COL4A2, ZKSCAN2, ROR1, TMCC2, DISP3, HS3ST4, ANKRD1, TSEN15, KAZN, CFAP410, SKOR1, GABRP, SFT2D1, HHLA2, CPXM2, TACC1, RIOK1, RIC1, MACROD2, TENM2, ARHGAP42, SERPINF1, IGSF1, DIXDC1, NPFFR2, HEATR5B, SHANK2, JHY, C6, SFXN1, SPO11, LYPD1, EXOC6, CSF1R, SLC2A11, CCDC112, GZMB, PIK3C2G, FBXO15, PTK7, BASP1, GPATCH2L, C11orf96, MIS18BP1, BTBD2, PRICKLE2, PDE11A, PRICKLE1, TLE2, ITLN2, BMP6, EIF3K, PLA2G2A, CITED1, ARID1B, STC1, MRPS15, SLC7A14, IHH, TENM4, SHANK1, TRABD2B, RBPMS, TRIM36, DYNC1H1, CAMKMT, SLC4A7, TJP3, CALCRL, UPB1, SLC30A8, LGSN, DAB2IP, LYZL4, SOWAHC, TMEM139, SLC35E2B, HSD17B4, PCDH7, LCORL, LAMC2, ZNF431, KIF4B, DMD, DENND1B, BEX3, LRIF1, NRSN1, AKT3, TMEM132E, CRISPLD1, NOTCH4, MCF2L, DHRS7B, KCTD2, BMP4, ZC3H11D, SH3BGRL2, ERCC6L2, ZFPM2, STXBP6, PRUNE2, PSMA6, CYYR1, PRKCQ, SPMIP3, TBL1X, TRIL, SLC25A19, NEK7, HOXB1, DLL3, PMAIP1, TAX1BP1, SLC35D4, PPP1R13L, ITGA4, MSI2, PAQR3, IKBKE, RIMKLA, GPC6, MAN1C1, CYP26A1, PTPRO, FAM174B, CORO1C, CYTH2, TMEM222, CDH6, ZNF703, TMEM74B, CPEB2, WARS1, KDM4A, NYAP2, EPHA7, TWSG1, SEPHS1, FRMD6, RNF133, LAMC1, NUAK1, PYGO1, EDIL3, TBC1D30, ADAMTS16, KRT6A, KIFC3, PREX1, APBB2, RIPOR2, EPAS1, NEFL, DGKD, ZNF664, CCDC117, SEC14L5, NID1, ZNF600, RGS17, SLC36A4, KBTBD8, RBP1, ANGPT2, GCFC2, DNAAF9, TIMP2, BORA, CDK1, RGS14, ZNF804A, EPB41, PTBP2, IGDCC3, PPP1R16A, GEM, PURG, SDK1, DNAJC10, SCAP, LGALS8, SPRED2, TMEM242, NKX2-3, STOX2, RELL1, B3GALNT1, CSTF2T, CASP12, SNX16, DNAJC15, GRAMD2B, ITPR1, S100A16, CD300H, GFI1B, RXFP2, PSTPIP1, CUEDC1, WSCD2, CLDN9, CRISP1, ADGRG6, RBMXL3, PI4K2B, GCNT2, USP6NL, SMG6, TIPE3, DPPA5, IFNG, NLRC3, EPCAM, TSPEAR, RBM20, KLHL29, NTAQ1, UBE2E3, TIAM1, RESF1, EXT2, LYG2, DYNLRB2, ATP2C1, ARHGAP27, HTR1B, MYO5C, SNAPC3, ZYG11A, MESP2, PMEPA1, SOX14, LRMDA, ALK, FMOD, PCCA, CRABP2, FMO4, PTPDC1, PKDCC, WNT10A, CTBP2, HMCN1, PCDH11X, RPN1, NMS, SUMO1, LBR, NDST1, POU5F1, CHN1, LHX4, NAA60, TRPS1, CLDN3, TIMD4, SLC37A3, BTG3, FTCDNL1, NKAIN3, PPP4R3A, SLC16A12, MYBPC1, SLC35F4, TTC8, NAMPT, NRXN3, TAFA2, PPL, SRSF6, PEMT, MAB21L4, CPLX2, RRBP1, ALDH1A2, WNT3, DNAJC21, EEF1A1, REST, CDH4, PLXNC1, SCD, RETREG1, HOXB3, CDH7, SMARCA2, ACSM6, PCDH15, EPHA6, PPP1R12B, EFNB2, SLC38A11, GPR149, ZCCHC7, THAP1, TUBB2B, PAPPA, SCAMP1, CFAP77, GRIK4, C6orf141, EBF2, TMEM54, TEX51, CEP290, ZNF649, FRA10AC1, FAM171B, CIB4, CETN1, EXOC5, TAF3, ALX1, GPR26, BHMT2, ETS2, FAM151B, FRMD1, COBL, NRN1, PARP11, ENPEP, C8orf58, EFNA5, PDLIM1, GMPS, TTC39B, ZFP64, SHISAL2B, PPM1H, ELMO1, ANK1, COA8, LMO7, EIF4ENIF1, NR5A2, OTOL1, MAP2, ME1, PYDC2, DACH1, SLC38A8, GRAMD2A, PNRC1, APOA2, RFFL, APLNR, CRYGN, BTNL3, POM121L12, ARSF, DUT, ODF1, GRIK3, SIAH3, CDCA2, NRP1, PAPLN, IRX4, GABRG1, LEFTY1, FKBP6, NMNAT2, RBMS3, CRTAC1, FOXB1, ARRDC3, PALM2AKAP2, SH2D4B, IL4R, LMF1, MAP3K3, BANF2, EEPD1, BOD1L1, FMNL2, MED4, OPCML, COL2A1, IL17RD, IZUMO1R, CAPN13, CCDC33, SH2D6, CTSO, KDM1B, DST, CP, PHACTR2, LEF1, MYLIP, DPYSL2, PRM1, HNRNPH1, ENTHD1, LHPP, SOX2, CCDC170, MYH15, MEI4, CST5, PKD1L1, JMJD1C, CCDC150, RBCK1, SLF2, MAP3K8, SHB, RIMBP2, RORA, ABCB5, LGR5, VGLL2, RIT2, CER1, TRHR, DENND5A, AKNA, SALL1, TMEM100, OR10AD1, GFRAL, CXADR, SPRR2F, MKLN1, INTS12, DNAJC7, INTS10, SPART, VWC2L, C1QTNF3, SKIL, PAFAH2, MAPK10, GRB10, SCGB2A2, FBXL7, SEMA3A, ALX4, PTCHD4, DCAF12L1, GSDME, CARMIL1, MICU1, GADD45A, PSKH2, TIFA, PHF19, TBC1D22A, PIM1, BRINP3, SMURF1, SHROOM2, PTGDR2, ZNF236, SPOCK3, ZNF407, TMEM131, GAP43, TSSK4, SRGAP1, NRIP1, NCOA3, RGS6, KCNG1, ZNF461, TAF9B, ITCH, ZBTB10, GC, FEM1B, BUB1, SEMA6D, PEBP4, FNDC3A, MTFR1, CLK4, FZD5, CHD6, TREM2, MGAT4C, CSRP2, CAB39L, TLN2, THSD7A, THBS2, AGAP1, DOCK2, ACTRT1, STS, XIRP2, GLCE, LMNB1, SUFU, RAB12, NEK10, PHLPP1, CYBRD1, IRF1, TRMT9B, SLC46A3, ETV1, AFAP1L2, LGI1, MAGEA11, NUAK2, FGD3, CR1L, KCMF1, HEXB, MUC3A, BCAT1, C7orf33, DAPK1, KBTBD7, TMEM47, ENTREP1, CEP112, FAM89A, MTCL1, PFDN4, ETV5, URM1, FAM193A, SLC22A16, MAGEB5, MME, TNFSF8, FGF19, C13orf42, FNDC3B, CCL26, CCIN, TESPA1, SIPA1L1, TXNDC5, STX2, NUP35, PGC, SH2B2, ZFP36L2, NCAM1, ZFAND3, PDE2A, PRODH2, TNS4, C11orf58, FGF12, IQSEC1, EED, MAP4K4, TMEM184B, ARB2A, UNC5C, BARHL2, FGF1, IPO7, TLE3, GCSAM, ARHGAP12, GJA1, MXRA5, SLC7A1, LMX1B, AMN1, CDX2, MAGI3, IL10, ENPP6, OPRK1, CNTNAP5, NUP214, ARL6IP6, PDK1, MRO, C4orf51, TPGS1, LURAP1L, C1GALT1, STAM2, CCL25, ZNF268, TSPAN18, EOMES, SLC4A2, IGFBP7, NPAS3, NRG3, C18orf63, MORC3, GRIP2, HCN1, GNLY, EDAR, ARSD, DHDDS, DCTN6, HIGD1A, ZBTB25, TSPAN9, SH3GLB2, RXFP1, KCNU1, LIMD1, TXK, GRID2, GPR19, OGDHL, PCDH10, CYP27C1, CDH22, RBFOX1, GNAL, ZC3HAV1L, CDCA7L, HUNK, SYT6, SH3GL3, ATXN7L1, ZC4H2, MAF, TMEM17, KDM2B, RHBDF2, NEDD4L, YOD1, DAB1, ADGRL3, KCND2, PIAS1, PCLO, LYRM2, TANK, LZTFL1, PTHLH, DCP2, IL1R1, IPMK, ZNF675, RGMA, THOC2, CBLN2, RASL11B, SLMAP, SEPSECS, STEAP4, CPXCR1, TUSC1, CCSER2, SLAMF1, JDP2, ITGB2, CYP2S1, GPR161, ATP1A2, PTPN20, HACD4, JAK1, MCTP1, TRMT5, NEBL, NEUROD1, CIRBP, KANK1, DNASE1L3, TMEM59L, SLC7A5, BLOC1S2, FBLN1, MICU2, ZHX2, PHACTR1, COMMD9, ARHGAP23, RYR3, GNPDA2, ZNRF3, CBLL2, LHFPL1, RAD51B, NBAS, KLF6, NOD1, C16orf96, TNS3, ATP2C2, ZNF519, WDR27, ABCA13, OSTF1, TENT5B, SMIM23, GABRB3, PITX2, ZBTB7C, UST, SND1, CABP7, TNFRSF19, ITGB5, PXDN, SLC16A11, WASHC3, ARHGAP21, FYB2, ZNF621, TCF7, ATG7, S100A6, HES7, NEUROG3, MPPED2, MGMT, STT3B, TUNAR, MAD1L1, COL14A1, TACR3, TRIM24, EPC2, BCR, RAPH1, ABCC6, ZNF546, SMIM21, CCDC190, SDK2, MAST4, LRRN2, ARL4A, LCA5, ACVR1, CRIM1, ASCC3, PLXNA1, USP1, DSTYK, ZNF536, ACTN4, SLC4A8, FAM124A, TGIF2LX, ECT2, BRWD1, CACHD1, UBE3A, GJC3, ANO3, HNRNPA3, RAVER2, CRB2, CRX, LAX1, SH3RF3, PLAGL1, UBE2B, COL11A1, TRERF1, TMEFF2, WTIP, PAQR8, RABAC1, SGPP1, ACVR1C, ZNF518B, KRT8, HSPB1, CREB5, CLTC, TMEM181, NAB1, IRAK1BP1, CYP24A1, ANOS1, PTPRR, MMD, PARD3B, OPTC, PAQR7, C5orf63, ARL6, FLNB, TMEM225, FOXI3, ZNF611, HSDL1, SLC25A36, LYRM9, ALCAM, ZIC3, CFAP97, PRR16, HS3ST5, ZNF804B, CHRM5, PEX14, EMX1, PDCD6IP, AHDC1, NFU1, SNAI2, MRPS30, C9orf72, APOBEC1, CCND3, ATP9A, MAP3K7CL, SIL1, COX18, KIAA0825, IST1, ELAVL2, PIK3CB, TBXT, CCDC88A, DACT1, LOXHD1, IFNK, PDHA2, DSC3, APP, STOX1, CREM, SPMIP5, SPATA18, COX6A1, SERBP1, TBC1D23, ANKS1B, HCRTR2, PPP2R2A, UQCRHL, SMIM20, SEMA3E, TET1, ADGRB3, MAST2, NOD2, CLEC3A, MED13, TLE4, ID3, NCR1, INSR, TCF20, RNF217, IER5, MTBP, VPS50, CAMTA1, SP7, RANBP3L, SLC4A4, LSR, CITED2, BEX4, CACUL1, PARVB, KRTAP5-7, TTLL11, P2RY12, KCNK9, MPP7, ZBTB16, OVCH1, CDX1, CCDC85A, DAAM1, ZNF423, ADRA1A, SOX3, SPATA13, NREP, MBNL3, AMOTL2, PLAAT4, RASA1, ADCY2, NEURL3, MDFIC, ATL2, CACNA2D1, TRIP4, TBX3, TMEM158, RHBDL3, HSPG2, DCLK1, SHISA9, SAG, BICC1, LATS2, AMER1, FERMT1, GMCL2, SRD5A3, ZNF281, SYNE2, NOX3, FAM110B, PSEN2, TOB2, SERP2, PTP4A1, ERICH2, SLC6A6, ESRRB, CTNNA1, ATP1A1, MYF5, PSMA1, EOGT, GPR82, ZNF85, ZNRF2, LIMCH1, PSMD9, ERI1, ZCCHC13, RBM6, MAP9, PCSK2, TRIM29, STRBP, SNTG1, MFGE8, ARID3A, KIF21A, ISM2, CDH8, KCNK3, MYO10, PIK3C2B, CD82, FAM47C, SCARB1, KLHL1, HPSE, MYH9, VCAN, NIPA2, SCGB3A2, CGGBP1, PCDHGC5, TRPC7, CDKL1, MEP1A, NR6A1, UBE2G1, IL1RAP, GGACT, ABLIM1, MAP1LC3C, RAPGEF4, SALL3, MCM8, FABP5, LBH, ROBO1, CEP120, FGFR1, SP9, HSF2, CA8, CSNK1G3, NCOR2, ARF1, INTU, NDUFS4, PAK1, CTNND2, TSPYL5, MTMR1, NMBR, TGM3, PDE4C, ITSN1, LRRN4, TRIP10, ST6GAL2, ICOS, FZD7, RNF43, CD36, CAMK2B, DDX10, IDH2, DENND1A, MVB12B, FANCF, MIXL1, MYEOV, METTL15, CSF1, SLX4, SERINC3, SRARP, IKZF4, PPARGC1A, PRG4, PEPD, DUSP6, ADCY5, SSBP2, SACK1F, KCNH8, MAOA, ZNF24, SOCS3, POLI, MICU3, APCDD1, WASF3, TBX15, GABRG2, SLC6A2, LRRFIP1, SSBP3, SUPT20HL1, HMGA2, MDGA1, EHMT1, DACT2, NIM1K, SLITRK1, MEIS3, CTNNA3, PODXL, QKI, MRC2, MAGEB3, PTPN1, PIGV, SLC7A9, ADNP, IQANK1, UTP6, FAM169A, CNKSR3, LDLRAD1, RPS6KA6, SIX2, FBXO32, RNGTT, LEPROT, CCDC92, LSM3, NMT2, MTMR8, CNTN2, RHOU, XPOT, ZNF7, HECTD1, ARFIP1, CCDC174, MOS, CRYBB1, CDH13, OAF, MAGEB2, RPS6KA2, ILDR2, KCNK1, ZNF487, MYT1L, DCAF13, INHBA, ST8SIA4, CATSPERE, SH2B3, NARS2, VSNL1, RAB5C, ZNF121, F11, NPY4R, FAM228A, TMEM120A, ZNF283, SSR2, FAM171A1, CRYL1, ATXN7L3B, TRAF6, OLIG3, MEAK7, UGP2, TM9SF4, C16orf78, NKAIN2, TMEM212, DKK4, CDK5R2, PARVA, FAF1, VRTN, VCX3B, LAMA2, MTM1, TEKTL1, REV1, PDE4D, LRFN5, CRYM, C8orf88, TRIB1, MID1, HPF1, ROR2, PAX2, VENTX, FAM170A, NKX2-5, CDH3, GOPC, RBM19, MYRFL, FOXN3, GPAM, SLC41A1, BCL11A, HIVEP2, MYO18A, IMPG1, MTRES1, ZSWIM6, AMOTL1, MACROH2A2, LRATD2, ARID1A, MBIP, RNF112, TCF7L2, RERG, ST8SIA2, AASS, OR4D9, SMYD2, ISM1, TGFBR1, DKK1, SHCBP1L, CUL2, CALD1, SAXO6, KLHDC7A, MAP3K1, PIERCE2, ZNHIT6, AP5Z1, SIM2, TRIM8, A4GALT, C9orf85, DEFA6, CAST, SOD3, KCTD16, ARID3B, FUT5, MCHR1, WNT6, CRTC3, SH2D4A, NKIRAS2, RCC2, GPR32, CKAP4, PRLHR, HAUS3, ASGR2, FMO1, CNTFR, PCSK5, RPL38, DDX18, ZNF844, ADAMTS18, PIEZO2, CCDC196, PPP6R3, NTRK2, PM20D2, OR4K17, KMT2A, SLC22A2, DLGAP4, CBLN1, SP8, SNX13, LMNTD1, VANGL1, NAT2, SLAMF8, CARTPT, ARL4C, UNC5D, SMIM43, COLGALT2, ZNF717, NT5C1B-RDH14, MYLK4, FAM178B, UBE2D2, B4GALT7, RRAGC, PHIP, ZBTB17, RNF144A, CTNNB1, ZNF554, RAB4A, SLC22A11, SLC35F3, RAPGEF1, CXXC5, ASIC2, JARID2, DMAC1, SPIRE1, MYOD1, EPHA4, COPZ1, NSFL1C, RASSF10, CNTLN, CLCN5, FBXO21, CHST1, TAS2R1, ADGRG2, VGF, SCYL3, MUCL1, RFXAP, RAB3C, B3GNT2, FAT3, ZBTB5, RTL9, NR4A1, SRSF1, B4GALNT4, PRRC2C, KLF5, SCN5A, MRPS23, CLNK, PTDSS1, DSE, NHSL3, MSH2, SORL1, ZCCHC4, TENT5A, CHMP1B, SEMA3C, ADRA2C, SGPP2, PCDH17, MIMS2, ADAMTS9, ARHGAP36, TLR5, CALM2, RAI1, RHEBL1, PCBP4, GCNT1, SPRY2, WFDC3, SLC39A14, CIROZ, VCX, PHF14, IL33R, MDFI, IFRD1, SGCD, UBP1, RTTN, TNNI3K, CXCL14, DCAF4L2, TRIM2, COL26A1, PCBP3, FBXO10, CDH2, TSC22D2, XKR4, NRAP, MAGEB16, SNX18, CHRM2, TACC2, DMRT2, MMUT, GTF2IRD1
